Source: Rummagene, which extracts columns of genes from supplementary tables. Genes are given as human symbols even where the study used another organism, and not in the table's order.

Genes (6): ASGR1, CD86, IL1A, MEFV, PRAME, TLCD2
Column: 1471-2164-13-218.nxml--Family_1
Caption: to exhibit significant associations with distal miRNAs (>10kb) based on phylogenetic profile analysis (Table **3**)  Significant Associations between protein-coding genes and miRNAsIL1ACD86ASGR1MGL2MEFVPRAMETLCD2

Paper: PMC3497579
